Source: Rummagene, which extracts columns of genes from supplementary tables. Genes are given as human symbols even where the study used another organism, and not in the table's order.

Genes (50): IPO5, GNAQ, RACK1, TOMM7, EIF4EBP1, PDE3B, ADISSP, TAF1D, CTSA, RCC1, RPS27A, HNRNPA1, LRPPRC, POLR1A, EIF3H, MTR, RPS4Y1, FKBP11, ITPR2, EIF4A1, NT5DC3, CPVL, PRKAR2A, PIEZO1, CCND2, MYB, ARL4A, SERBP1, NFKB1, ENOSF1, NACA, NPW, SPN, GSE1, RNF24, NSA2, RPS7, LRRC58, ILF3, EIF3E, RHOG, MIX23, SRM, ATP11A, CIB1, EEF2, EEF1B2, PDCD11, TRAPPC5, ATXN7L1
Column: EMS145429-supplement-Table_S4.xlsx-a_gene_sets-Unnamed_27
Caption: Library preparation and bioinformatics analysis are described in the supplemental methods and Tables S2-**4**

Genes (44): SLC23A1, AXL, TMEM71, PSMB10, SMCO4, MYO1E, TIGAR, PIMREG, RTKN2, MYLK, SESN2, ERICH6, TIAM1, TMSB15A, TMIGD3, TUBA1A, SLC35F6, GSN, CDH23, DAB2, ANK3, NRF1, AP1S2, DBNDD2, CYSLTR1, ZNF737, ARHGAP27, SGCB, ARPC5, ALDH2, TAP1, SIGLEC5, RASGEF1B, ADGRG5, CAP1, SLC66A3, HLA-DMA, DPYSL2, PSMB9, LY96, PPP1R16B, SPATS2L, GNB5, PPP1R18
Column: EMS145429-supplement-Table_S4.xlsx-a_gene_sets-Unnamed_28
Caption: Library preparation and bioinformatics analysis are described in the supplemental methods and Tables S2-**4**

Genes (108): CALM2, ARL6IP6, KIF15, SPC24, RFC3, RPA1, NCAPG2, DTYMK, RFC4, OIP5, SKA3, MXD3, POLA2, CCNB2, RFC2, NDC80, EXOC5, NUF2, ERH, ILF2, CENPL, MAD2L1, SHCBP1, TK1, TROAP, DYNC2I2, EIF1AY, HAUS1, KIF20A, MCM10, CDKN3, SPC25, DLGAP5, RRM2, MND1, UBE2T, ESCO2, CDCA5, KIF22, CDK1, TOP2A, LRR1, PKMYT1, RNASEH2A, PTTG1, ASF1B, ADRM1, MCM7, HAT1, BUB3, KIF23, H2AX, ATP6V0D1, CCNB1, CDC45, AURKB, NEK2, SKA1, CENPW, PCNA, E2F8, UQCRC1, ZWINT, MYBL2, EZH2, GGH, BUB1, GINS1, KIF11, H4C3, PIN1, SGO1, CDK2, CKS1B, PSMC3, CDCA2, TIMELESS, CDCA3, TPX2, TYMS, RRM1, KIF2C, CCNA2, BIRC5, H1-5, NEIL3, CDCA8, CACYBP, RAD51AP1, BUB1B, TUBG1, SMC4, TRIP13, CENPK, TUBB4B, PSMA6, RAD51C, CENPE, HMGB3, HNRNPA2B1, TUBA1B, CKS2, CENPM, SAE1, NUSAP1, SKA2, GMNN, CIT
Column: EMS145429-supplement-Table_S4.xlsx-a_gene_sets-Unnamed_29
Caption: Library preparation and bioinformatics analysis are described in the supplemental methods and Tables S2-**4**

Genes (12): NLK, HIPK2, PFN1, RASGRP3, PLXNC1, SLC25A6, CMTM6, POTEE, P2RX1, HYAL3, SLC38A2, STK4
Column: EMS145429-supplement-Table_S4.xlsx-a_gene_sets-Unnamed_30
Caption: Library preparation and bioinformatics analysis are described in the supplemental methods and Tables S2-**4**

Genes (210): CMIP, AGAP6, EP400, GCN1, OTULIN, TTC39C, SPTLC2, MCTS1, TCF3, NCBP1, LSM3, ARHGAP35, NUP205, ELOB, DBF4, HAUS6, HAUS2, KPNA2, GOLGA4, POLE, MYDGF, SNRPE, OSBP, ARHGAP11B, TTK, DSTN, NCAPH, MCM8, AP3D1, STIL, HNRNPUL2, HAUS3, APEX1, ICE1, HJURP, KIF20B, SLC25A20, NECTIN1, MAGT1, POLR2A, NKTR, TCERG1, PLK4, CCDC59, GABPB2, ATP2A2, COX7B, KLHL18, ORC1, CCP110, NSD3, UGGT1, CDK11A, SELENOS, ORC6, TMEM183A, HSP90B1, ZC3H13, NUP160, LMNB1, FBH1, SERPINB2, NCOR2, CFDP1, GPATCH11, HSD17B10, STT3A, CSNK1G1, PGP, IBTK, CHAF1A, SF1, VPS13A, GM2A, SNRPG, CNIH4, PAXX, GTSE1, SMCHD1, KIF14, CYRIB, RAB11FIP1, CARM1, ROCK2, AXIN1, ARF4, KMT5A, CHD1, SP1, RNF181, AP5B1, CANX, INTS1, ANP32E, UQCC5, SLC71A2, YWHAG, ATP13A3, IQSEC1, MICALL2, ARSB, YY1, ARHGAP11A, CCNE1, LAP3, SSBP1, RUMY4, SLC26A2, SMC6, COX7A2, USP14, UBE2M, DCP2, TASOR, SYCP2L, CSE1L, TOPBP1, MBD2, THOC2, LSM5, MTFP1, PRC1, SH2B3, VPS29, RBBP6, EIF5, MYL5, ELOC, EEF2K, MELK, HECTD1, TACC1, PRR11, SRSF10, NDUFS1, MTFR2, SIVA1, SOAT1, PER1, BLTP3A, HMGXB4, UBE3A, RBBP8, ASB1, SHLD2, FANCI, PSMD7, USP48, C9orf40, ANLN, HCFC1, ZBTB7A, AURKA, TMEM165, GGA2, PTS, CLTC, KIF4A, EIF4G1, ABCB8, PPARA, RRP12, SETD5, SH3GLB2, POLE4, SLC25A13, CRLS1, USO1, SFPQ, INSR, BTAF1, SNRNP70, ANKRD12, USP7, LTV1, NOCT, NDUFB9, ALDH4A1, UBE2K, SREK1IP1, POLQ, RPL36AL, PNP, HMMR, TMEM138, MAP2K2, ASXL2, ATP5ME, SRA1, QKI, CHMP4B, UQCR11, SPECC1, USP32, MRPL23, SDF2L1, ATM, DOT1L, SND1, WDR5, DHX9, KDELR2, PDSS1, ABCB10, GLRX5, PAXBP1, RFWD3, TXNDC5, MSL1, CHCHD2
Column: EMS145429-supplement-Table_S4.xlsx-a_gene_sets-Unnamed_31
Caption: Library preparation and bioinformatics analysis are described in the supplemental methods and Tables S2-**4**

Genes (22): LRG1, TOB1, NAGA, RAB3IL1, PC, ALG2, AGFG2, YBX2, PALM, HCN3, KLHL27, MINDY4, IFNAR1, RCAN1, DENND2D, GPT, GAL, MT-ATP6, SNX9, HBA2, PTGR1, TRIM32
Column: EMS145429-supplement-Table_S4.xlsx-a_gene_sets-Unnamed_32
Caption: Library preparation and bioinformatics analysis are described in the supplemental methods and Tables S2-**4**

Genes (163): CAMK2G, POMT1, SIRPB1, ANXA6, PLXNB2, PRG4, DAGLB, TNFRSF1A, AREG, CRYGD, MAPKAPK3, ADCY9, FYN, LIAT1, APOBR, NDST1, SCMH1, ST3GAL5, VPS8, SAP25, SH3RF1, ARHGAP9, FBLN5, MYPOP, RERE, EVI2A, MTMR1, GNG7, S100Z, PIK3CD, PLEKHO1, PAWR, IFI27L2, ABCA2, CTSD, PACS2, CRIM1, P2RY8, NAGK, RHPN1, CMTM3, KCTD12, A1BG, PPM1F, APOLD1, ITGB2, FLNB, MAP7D1, TDRD7, ZNF608, PIK3R5, PIK3R1, PSME1, UBTD2, SIGLEC14, OCLN, TNFAIP2, KCNMB1, GOLGA8M, RGL4, NUDT7, CHCHD7, DOCK10, SYK, MMP25, FAAH, PIK3C2B, ZBTB18, PDE4B, ADGRE5, NOTCH1, TMIGD2, LPCAT1, MVB12B, SYTL1, NAV1, CYLD, MEGF6, ANKRD44, BMF, SYT1, RPS6KA4, GRAMD1C, MGST3, CGAS, SPDYE2B, GOLGA8O, CCDC154, RNF213, SEC61A2, LRRC37A3, ATP10A, CACNB4, CLSTN1, KCNAB2, MYO5C, PADI2, LDLRAD2, LKAAEAR1, PNISR, PSMB8, MYO18A, CMTM7, LILRA2, BCL6, HAAO, TRPM2, RHBDF2, DENND5A, SBF2, ARHGAP4, CSGALNACT2, LTB4R2, ANPEP, DPYD, UBE2J1, S100A11, COL24A1, GCSAM, TCF7L2, KIF7, SYCE1L, TRIB1, RASSF2, UTRN, CDH2, CBL, TERT, LST1, PTK2B, ARHGAP30, HSD17B13, SEMA4A, CLDN10, EVI2B, PHGDH, SPTAN1, HCLS1, DAPP1, ULK1, SLC12A2, SLC7A6, JDP2, LRRC37A, CKLF, CERK, CORO2A, SLC12A9, CTSS, HVCN1, ARRB2, PSTPIP1, ATP2B1, ABHD12B, GNAI2, SLC8B1, NLRP3, GPR160, SMIM24, TGFBR1, IFI30, GMIP, TEKTIP1
Column: EMS145429-supplement-Table_S4.xlsx-a_gene_sets-Unnamed_33
Caption: Library preparation and bioinformatics analysis are described in the supplemental methods and Tables S2-**4**

Genes (96): AURKAIP1, TOMM20, NDUFB11, GGCT, TP53, PUM3, PDCD5, NOP16, SNRPA, NAA15, SLC25A3, RPL22L1, MRPL17, MCM2, PPA1, YWHAB, POLR2L, MRPL12, WDR74, MICOS10, MGST2, POLR2I, LRRCC1, MCM4, IMP3, CDT1, NANS, NOP58, SUPT16H, TKT, UCHL3, EIF3J, PRPF8, NUP210, NOP56, HMGA1, TOMM22, COLGALT1, PPM1G, MRPS25, ASAP1, BOLA3, TESC, AP2S1, MRPS26, HDLBP, TUFM, RAB5IF, PHPT1, ANKRD26, EPRS1, EIF3B, SRPK1, TXN, SNRPD1, POLR2F, MRPS34, MT2A, MPHOSPH6, MRPL14, U2SURP, NME1, FBL, WARS1, RREB1, FARSA, MAP3K13, ATP5MC3, EIF3A, PARK7, RPL4, MRPL51, UQCRH, PTRH2, PPRC1, POLE3, AHCY, GYPC, PHB2, MIF, MTAP, NUCB2, GSTO1, PRKDC, NDUFAF8, HSP90AA1, MZT2A, NLN, HMGN5, RSRC1, RANBP1, ETFB, CTNNAL1, TOMM5, ROGDI, PA2G4
Column: EMS145429-supplement-Table_S4.xlsx-a_gene_sets-Unnamed_34
Caption: Library preparation and bioinformatics analysis are described in the supplemental methods and Tables S2-**4**

Genes (353): MAFK, LIN7A, LRRC8C, BAZ2A, ZBTB44, GIT1, GFI1, CEP170, CLOCK, CIMAP1B, DISC1, KMT2D, MARVELD1, PXK, EIF2S2, CPNE2, EDEM3, RPS25, DNAJC21, AHDC1, LARP1B, SUCNR1, PDE7B, GRN, RPL14, NTNG2, NF1, CCNY, PLEKHA2, LTB4R, SNX30, WIZ, ZNF787, CLPTM1L, ITPRIPL2, SERTAD2, SLC75A1, KCNQ5, BAZ2B, HELZ, DHX33, RTN4R, PHC2, BCR, UBE2E1, HUWE1, PKP4, UBE2Q1, HNRNPDL, KCNG2, RPS5, NSRP1, ASCC3, FAU, TBC1D2B, MPRIP, KIAA2013, RHOU, RRAGD, DOCK8, RPS15A, GRAMD1B, ITGAX, SLC4A7, PPP1R27, UGT3A2, INPP5A, CREB3L2, RPL27, CHD3, MRPL57, CEBPE, RPL24, LSM11, MTMR11, CENPB, TRH, CAPNS1, DNAJC5, KPNB1, MIDN, ERLIN1, FASN, BRD1, ARID1B, STAB1, GHRL, BOD1L1, IPO7, MAP3K8, ASCL2, FBRSL1, SLC22A4, CEP128, ATG16L2, GPR18, RHOBTB1, KCNE3, MYO9B, CEACAM4, NRXN2, RAPGEF1, TLE4, ZXDC, NUP214, ZMIZ2, RASGRP2, PLCB1, METTL26, AGTRAP, MRC2, TMEM170B, ECPAS, NACA2, RAB11FIP2, TTN, LY75, HEATR1, IL1RAP, SIRPB2, COL8A2, SPAG9, SLCO3A1, ANKRD13D, FRYL, LRRC43, STAR, FBXO41, ERO1B, SLC24A1, GOLGA2, PGAP1, CD33, DLG4, GPR12, TRIO, SMARCA2, UPF1, MEGF9, PDE4D, ZNF609, GAPDH, IDH1, SOX12, DIAPH2, PIKFYVE, CBX4, ABL2, BIRC6, AKAP10, OSBPL5, PRKACA, DSE, ZMAT1, ESYT2, TRIM14, MSH5, SEC16A, NAP1L1, DENND3, P2RY11, GNPTAB, QSOX1, EIF4B, KMT2A, CEP350, MLXIP, RPS10, ARL11, LRRK1, RPL10A, ZZEF1, SPNS2, GOLGA8N, PEAK3, GRIP1, HEATR3, FGFR1, ST3GAL6, PHF21A, RETN, ADA2, SH3BP1, ARF3, GPT2, RPL13A, ARRDC1, RPS29, ZNF516, PATZ1, RCOR1, RHOQ, MLLT1, SLC31A2, MAP3K1, CLMB, PLXND1, MACF1, EPG5, PCNX1, CNNM3, TREM1, ACAP2, PRRT4, NFE2L1, ANAPC1, DLG1, SNX29, CTBP1, NCR3LG1, HDAC4, DOCK11, IREB2, UBXN6, PRPF19, TRIM38, CHCHD10, SERPINI2, LAMTOR4, CEP83, AHNAK, ATP5MC2, IGFBP7, AGTPBP1, PABPC1L, MTSS2, SSH2, HIPK3, ACIN1, RCC2, UBR5, TNRC18, CSNK1G2, CPD, TRIM66, MDN1, IRAK3, AGO4, PRRC2B, TBC1D1, USP34, MANBA, DOCK5, RYBP, U2AF2, FAM193B, KAT6B, RAB44, TMEM156, SETD7, CABIN1, RPL30, TARBP1, DOP1B, URI1, NUFIP2, MYH3, DNAJC13, NRG4, SIGLEC12, CEMIP, LRMDA, TLR2, ABHD17C, AKT1, GTF3C4, MT-ND4L, B4GALT6, RPS15, PCBP2, APPL1, SLC38A4, CAPN3, XYLT1, SMG1, SPDYE2, WASF2, ZBED3, MTCL2, VEGFB, CLEC11A, CELA1, RPL23A, MGRN1, PDK1, TYMP, ZFYVE16, TRERF1, SPDYE1, ALMS1, PRRC2A, NFAM1, ZNF106, CD48, MYH9, AK4, MKNK2, WDR82, BRI3, RASSF3, NIN, SPI1, CDA, LRRC37A2, PPP1R12B, SDCCAG8, SEC31B, TMED8, TBC1D10B, RANBP2, GALNT3, CHSY1, TTC3, ARHGAP26, FAF1, NCF2, CLEC1B, LARP1, KLF16, SPARC, CNOT1, ALCAM, LAYN, TRIM25, UPF2, RPL10, EMC10, RPTOR, NIBAN1, DESI1, ACP3, THBS4, ARFGEF1, UBN2, SACS, RNF187, CD81, MAN2B1, SON, C1QTNF4, SCAPER, RAB27A, RPL19, IRS2, FAM78A, CDK13, KDM2A, VPS13C, WDFY3, TBC1D16, RAD23B, EPHB6, BTBD2
Column: EMS145429-supplement-Table_S4.xlsx-a_gene_sets-Unnamed_35
Caption: Library preparation and bioinformatics analysis are described in the supplemental methods and Tables S2-**4**

Genes (85): IFI16, RPS3, NRIP1, PRKG2, BST2, NPR3, PTPRCAP, MMRN1, SCHIP1, MBOAT7, HLA-DPA1, LAPTM4B, HLA-DRA, TAOK3, TSPAN32, HOPX, MEIS1, RPS18, HLA-DRB1, GLIPR1, B2M, SCN9A, BIN2, CD52, BAALC, HLA-DPB1, ADGRG6, CD164, NPDC1, PCDH9, ARHGDIB, CRHBP, ANGPT1, MACROH2A1, SOCS2, SPINK2, IL16, CD74, DUSP6, MDK, HSPB1, HLA-G, IFITM3, DLK1, IDS, HLA-C, HLA-DRB5, ADAM28, JUP, JAML, RBPMS, SORBS3, EEF1A1, TRIM22, MPL, FHL1, RPS3A, PROM1, PTTG1IP, IFITM1, TMEM91, HLA-DQA1, GNAI1, IFI6, AVP, HLA-DQA2, ENO1, IFITM2, GBP4, MSRB3, FTL, HEMGN, CIITA, RPL15, PDLIM2, RPS2, HLA-E, ERG, CCDC175, BIN1, GNG11, SELL, STOM, RCSD1, MLLT3
Column: EMS145429-supplement-Table_S4.xlsx-a_gene_sets-Unnamed_36
Caption: Library preparation and bioinformatics analysis are described in the supplemental methods and Tables S2-**4**

Genes (268): UBE2S, MPC1, AHI1, FXR1, PRPF40A, SLFN11, XPO1, FOXN2, UBN1, MYO9A, BRD4, CDK12, UBE2A, C12orf57, CCDC73, OST4, DCAF7, DDX46, SMARCC1, NIPBL, COA1, PTMA, BAZ1B, TIMM10, TOP1, ESF1, NDUFB1, TM9SF3, CUL3, ANP32A, NBAS, E2F1, PABPN1, MRPL19, ASXL1, BLM, ING5, LAMTOR2, ACTR3, TXNL4A, FCGR2A, USP33, OSTC, SRF, SRSF11, SNRPB2, USP3, MT1X, SUGP2, COX17, PDIA3, SEC13, PPHLN1, LNPEP, PCM1, TOMM6, SPPL3, SRP72, UBL5, SFT2D1, CHKA, TSNAX, SYVN1, HSPA5, HMGN1, RIF1, SUB1, SKAP2, ERBIN, ATP5MJ, KMT2C, LARP4B, RBM33, RUMY2, SOS1, SIAH2, PDCD7, ATP5PF, RPA3, LMNB2, JPT1, TMPO, ENY2, SEC63, SEC61G, PHIP, RANGAP1, NONO, PRRC2C, PTP4A2, UBE3C, SLF1, ATP5MF, CHD4, ATP11B, CMC1, COX6A1, PNN, RNMT, TDG, USP9X, PBRM1, COX4I1, PCBP1, HIGD2A, ATF4, FBXO9, NFATC2IP, NFATC3, XRCC2, DAZAP1, PSME4, P4HB, ABCF1, CKAP5, TRA2B, HNRNPH1, MDM4, TMA7, TIMM17A, PPIL3, BLOC1S1, TRIP12, STAU2, SRP19, GRSF1, PPIF, EFHD2, STK24, HNRNPA3, ATP5MG, TIMM8B, GRAMD4, SF3B5, ERGIC3, EIF4EBP2, MZT2B, METAP2, DNAJB11, SNRPF, PALM2AKAP2, SPCS3, MRPL47, PRP4K, PPP4R2, TOP2B, EIF3K, ETF1, TIAL1, LRRC59, TNPO2, IFT25, TRA2A, ANP32B, SMC1A, SNRPD3, FAM133B, NUP153, NSD2, CENPF, SRSF3, USP12, CALM1, H2AZ2, COX6C, SUZ12, DYNLL1, SYNCRIP, TEX2, KLF13, ATP5PD, JARID2, CS, YME1L1, DCXR, SSR2, COX7C, IRAK1, SRRM1, REEP5, ZMYM4, IDH2, COX6B1, ATXN2L, GFPT1, HERC2, BDP1, SMC2, SLC25A5, BCLAF1, FKBP2, FRAT2, PSMB4, ATOX1, PPP1R14B, SLC31A1, R3HDM1, NDUFA2, COX8A, SPEN, RABL6, FAM53B, BAZ1A, GATAD2A, CHD8, SLC7A5, JUND, LMAN1, MGA, KDM5A, TLN1, UQCRB, NCOA1, JADE1, CCAR1, QSER1, DDT, TXNDC17, DHX15, SLIRP, NCLN, CPAP, NDUFAB1, CCDC88A, ROCK1, PET100, SERP1, PICALM, PRPF38B, DNAJC15, ARF6, ATP5MK, PTBP3, SNRPA1, TMED10, RBM34, NDUFA1, MRPL41, DCLRE1C, SEC61B, HNRNPD, DHX36, IER2, TPR, ATAD2, SET, KIF5B, HNRNPL, UQCRQ, CEBPZ, TMEM126A, CCNJ, B3GALT6, WDR4, TAOK1, NDUFA6, NSD1, SLTM, SREK1, SGO2, RNF43, DDX39A, BASP1, NCAPD2, KPNA6, ZFP91, CD38, RPN1
Column: EMS145429-supplement-Table_S4.xlsx-a_gene_sets-Unnamed_37
Caption: Library preparation and bioinformatics analysis are described in the supplemental methods and Tables S2-**4**

Genes (273): GSKIP, GTF3C5, NARF, AK7, NAE1, YARS1, TSG101, UCHL5, PSMD8, VPS37B, PIP5K1B, SERINC3, STON2, SERPINI1, PIR, DHRS13, EIF2AK1, BNIP3, TANGO2, BCAP29, SLC1A5, MAGED1, SLC43A3, COQ8A, CCDC28B, DAAM1, HACD3, NDUFA8, HNRNPC, PYCR1, RBBP7, PGAP2, UBE2J2, SLC12A6, FAM149B1, AP2M1, C1orf174, RPA2, WDR1, VBP1, APOBEC3B, CD82, ANXA7, NELFCD, CENPV, PSMD2, CYREN, HARS1, PSMC4, CDKN2AIP, NDUFA9, FLOT2, GOSR2, NIPA2, UBE2F, ACTL6A, HOMER2, MED28, XRCC6, PSMD3, ITGB1, MSH2, SDHB, SGTA, B3GALNT1, EIF4G2, DEXI, ECI2, CDCA4, MYH10, ASL, NF2, ATP5F1A, CCNDBP1, EIF4H, EWSR1, NET1, YTHDF2, PRMT1, MBOAT1, INO80C, VAPA, ELOVL1, SLC39A8, CCT8, CIAPIN1, PRXL2B, ARV1, NQO2, PRPS1, HDAC3, HDAC1, ASF1A, ACO2, TAL1, LXN, CMAS, TUBGCP4, ICAM4, NUDC, RILP, HNRNPLL, ERAL1, NUDT4, CREG1, METTL21A, VTA1, PPP2R1A, ADIPOR1, SAR1A, CEP20, BUD23, ACOT2, NDUFS2, PRDX3, TCP1, CRBN, PIP4K2A, MICAL2, TENT5C, PSME3, TSPAN4, CISD2, ESD, TP53RK, FUT1, LCN2, HADH, ASH2L, PRELID1, PLEKHF2, KCNN4, PSMF1, IL7, DRAP1, CCT3, SUN1, GLOD4, LYPLA1, ATF7IP2, BTK, BRIX1, NDEL1, PSMC2, SLBP, CNDP2, SNX3, NGRN, THOC6, CPQ, PPME1, CASP6, RBM14, MED8, SHMT1, NUDT19, ARMC8, WDR18, SRI, TMEM14B, SH3BGRL, CRACD, HSPA8, MED20, PSMD9, PCMT1, HNRNPK, PLGRKT, AK3, ATP5F1C, SOD1, PHYH, ISOC1, MTSS1, NIPSNAP3A, TUBA1C, HSF1, ARL2BP, MTX1, TRAPPC6B, EPDR1, APBA2, RBM42, MARCKSL1, DNAJC6, NRBP1, HLTF, CCDC69, SNW1, EPS15L1, MRPL42, MAT2B, KIFAP3, HPRT1, USP5, TMX1, ABHD16A, PSMB1, DECR1, GHITM, MRPL22, TPGS2, RAB11A, WBP11, PHF6, VDAC3, DOLPP1, SCCPDH, VPS26A, CD55, TMEM109, SH3BGRL2, H1-3, MGME1, PDCD10, SPAG7, TFG, FLOT1, TMX2, RNPS1, MRPL15, PSMA2, GRWD1, ILKAP, HNRNPF, GNAI3, CYC1, DHX32, ELOVL5, PFKM, SDCBP, TXNL1, FADS2, FADS3, PEPD, EIF4E2, RBBP4, STOML2, UCP2, TBC1D7, AMHR2, ALG11, MRPL13, MACIR, TMEM14A, XRCC5, DDX1, TMEM50A, ZC3H14, ACSM3, NECAP2, SUMO1, FHL2, TRIM58, SPTLC1, NHLRC1, SKP1, MRPL50, THOC3, ZNF574, PSMA4, SDHC, SLC27A2, DNAJC9, PSMD4, CCDC86, NDFIP1, TRAPPC4, VTI1B, SHARPIN, AAMP, CHP1, PAIP1
Column: EMS145429-supplement-Table_S4.xlsx-a_gene_sets-Unnamed_38
Caption: Library preparation and bioinformatics analysis are described in the supplemental methods and Tables S2-**4**

Genes (52): RPL22, RPL7A, RPS21, ARID1A, IGLL1, RPL36, SNX22, CBX3, DNMT1, RPS16, RPL37A, HDGF, YBX1, RPL38, MAZ, DDX21, EIF5B, RPS24, RPS4X, RPL8, RPLP0, SSR3, DENND1A, RPS13, GNB1, GNAS, FLNA, PPIB, RPS20, MTDH, KHSRP, RPL26, MRPL33, TRIM28, BRI3BP, NDUFS5, RPS8, TMEM258, SYNGR1, UBA52, TMSB10, RPS23, DRC8, MT-ND6, TNFSF13B, RPSA, RPL6, RPL35, MT-ND1, SERF2, NUCKS1, SRRM2
Column: EMS145429-supplement-Table_S4.xlsx-a_gene_sets-Unnamed_39
Caption: Library preparation and bioinformatics analysis are described in the supplemental methods and Tables S2-**4**

Genes (16): DAZAP2, CDC20, MIDEAS, GLO1, UFD1, HAUS8, COPS6, UBE2C, ILK, CDKN2C, SMARCE1, EIF4E, TMEM106C, DEPDC1B, MRPL16, CORO1C
Column: EMS145429-supplement-Table_S4.xlsx-a_gene_sets-Unnamed_40
Caption: Library preparation and bioinformatics analysis are described in the supplemental methods and Tables S2-**4**

Genes (15): PAIP2, GMFG, CDK6, TTC5, GLYATL2, CEP41, GJA4, LY6E, UBE2L6, BEND5, MLLT11, SNX20, MYO1G, SRRM5, COMMD7
Column: EMS145429-supplement-Table_S4.xlsx-a_gene_sets-Unnamed_41
Caption: Library preparation and bioinformatics analysis are described in the supplemental methods and Tables S2-**4**

Genes (25): CD99, AHDC1, EVL, ARHGEF18, FXYD2, AFF1, MN1, RHPN1, PALLD, NAP1L1, NPY, PRSS3, BMF, MYO5C, SDK2, LRRC26, PLK2, CYTH4, NEIL1, CD53, FCMR, RCSD1, ADA2, PRSS1, TMSB4X
Column: EMS145429-supplement-Table_S4.xlsx-a_gene_sets-Unnamed_42
Caption: Library preparation and bioinformatics analysis are described in the supplemental methods and Tables S2-**4**

Genes (15): RPLP0, ENO1, ERLIN1, TALDO1, IL6R, MYC, EIF3B, APLP2, PYGL, MRPL3, CAT, PRSS57, EIF4A1, NPM1, COTL1
Column: EMS145429-supplement-Table_S4.xlsx-a_gene_sets-Unnamed_43
Caption: Library preparation and bioinformatics analysis are described in the supplemental methods and Tables S2-**4**

Genes (109): PPIB, SRSF2, RASGRP2, SIVA1, YWHAQ, PLIN2, MCM2, CAPZA1, HSPA8, CASP3, AP2M1, NME1, RHOA, DNAJC5, H2AZ1, GYPC, CDK4, LAT2, CFL1, POLE3, HNRNPM, PIK3AP1, ARHGDIA, DYM, IQGAP1, KDELR2, CDT1, NREP, NUP93, FOXK2, LRRC59, SSU72, VRK1, PCNA, VKORC1L1, ODC1, ZEB2, DDX5, ILF2, GRSF1, ETS2, DHX15, MAPRE1, EDEM1, PSMB4, UCHL5, ID2, ACTR3, EIF4G2, RALY, NRM, ALYREF, ANXA11, MED13L, IL2RG, STMN1, UBE2L3, PTMA, GLRX5, PA2G4, RANBP1, STK24, ACTG1, SMARCB1, CCT5, PKIG, RBBP4, NAA10, SLC25A5, ATXN10, HCLS1, TMPO, ACTR2, FAM168B, RNASEH2B, TCP1, RNF130, HMGB1, ELAVL1, CTNNBL1, UBE2S, DDX39A, PPP1R14B, TAF11, PHB1, CPNE1, MCM7, HNRNPA1, AZIN1, IDH2, DCK, CDCA7, GNAS, TOP2B, SRSF10, CENPU, BCL2, PCBP1, COPE, ACTB, USP14, PPIF, PPP1CA, TRIM28, GLUL, CD38, WASF2, IGFBP7, PSMD6
Column: EMS145429-supplement-Table_S4.xlsx-a_gene_sets-Unnamed_44
Caption: Library preparation and bioinformatics analysis are described in the supplemental methods and Tables S2-**4**

Genes (13): IGFLR1, CRABP1, CIP2A, JAML, ANLN, NEK2, CDK1, ADGRG5, ANAPC13, NEIL3, IRF4, EXO1, NUSAP1
Column: EMS145429-supplement-Table_S4.xlsx-a_gene_sets-Unnamed_45
Caption: Library preparation and bioinformatics analysis are described in the supplemental methods and Tables S2-**4**

Genes (12): SLC45A3, PRG2, HOMER1, BACE2, SACK1F, IL5RA, ALOX5AP, ALOX5, MS4A2, SRGN, MS4A3, DHRS9
Column: EMS145429-supplement-Table_S4.xlsx-a_gene_sets-Unnamed_46
Caption: Library preparation and bioinformatics analysis are described in the supplemental methods and Tables S2-**4**

Genes (67): ANKRD28, EIF3E, CD37, PCBD1, IL18, DSG2, RAPGEF2, F2RL1, DYNLT5, MLLT3, TMEM98, AHNAK, MSRB3, PABPC3, ZNF594, ROBO4, HEMGN, TMEM204, IL1B, NFKB2, MMRN1, CD34, SNTB1, MEIS1, ICAM3, C3orf80, SLC25A27, CLDN15, CLIC2, NFIA, FHOD1, MBOAT7, FGD5, PDE4DIP, ANGPT1, TMEM163, FAM43B, NRIP1, SYTL4, NFATC2, ZFHX3, ADAM28, RELCH, AFDN, CAPN2, ABCB1, TFEC, RPL9, GOLGA8A, HOPX, DNAH14, GSTM5, GLIPR1L1, ESAM, IDS, GATA3, LOX, ITGA9, LPP, ANK2, CCDC144A, MYCN, RPL22, GFI1B, DSE, SOCS3, BEST1
Column: EMS145429-supplement-Table_S4.xlsx-a_gene_sets-Unnamed_47
Caption: Library preparation and bioinformatics analysis are described in the supplemental methods and Tables S2-**4**

Genes (84): TSSK6, ADAM22, FCSK, PRR16, FAM43A, DSP, MRPS18A, TMTC2, SLC25A16, ZNF331, CEP131, CP, ZFYVE21, CRYGD, POU2F3, PRX, ONECUT2, MAGI2, CNTNAP4, SYT1, ZXDB, C1orf146, NAALADL2, ACBD4, MOB3C, TNFRSF6B, ST3GAL5, NR3C2, RMND5B, TMEM117, C1orf216, PANX1, MUC16, CCDC8, MBLAC1, AIFM2, BCL2L14, DACT1, RAD52, ZNF710, IKZF4, SCN1A, SPACA9, LFNG, LRRC27, PROS1, DZIP3, CCDC141, SLC16A9, PRR15, ADGRV1, CAPN12, TIPE1, LRP2BP, GPR173, CLDN5, PPP1R16A, CYP4F22, SPAG8, GIMAP5, ORC5, CCDC9B, ZFP30, ABCC6, WARS2, ZNF16, GLS2, FBP1, SH3BGR, MANSC1, HSD17B14, GPC5, RUNDC3B, DNM1, AMN1, SORBS1, SLC11A1, RABGAP1, INTU, DUOX2, XRCC4, KLRB1, HUNK, TMEM125
Column: EMS145429-supplement-Table_S4.xlsx-a_gene_sets-Unnamed_49
Caption: Library preparation and bioinformatics analysis are described in the supplemental methods and Tables S2-**4**

Genes (237): ASPHD2, FMC1, IFNGR2, RBM38, P2RY10, TUBA4A, TFEB, ARHGAP24, JCHAIN, FOLR3, CXCR4, DGKD, SP100, CDKN1A, LTB, TLL2, CHMP7, PARP12, AFF3, SULT2A1, DNTT, CAMK2D, NLRP8, BTLA, HLA-DOA, CHD7, XPNPEP2, LY9, IGLL1, CLSTN1, SLC7A7, SNX22, ZNF430, MPPED2, TERF1, P4HA2, EBF1, CTSH, HLX, CD83, SEL1L3, ANKRD44, ZNF296, HLA-DRA, ARHGAP8, OTOF, IL21R, AIRE, NCF2, ALOX5AP, NCF1, LILRB1, CDKN2D, FAM171A1, TBC1D9, CD180, VASN, DDX51, TBC1D10C, HLA-DMB, HLA-F, SYVN1, SH2D4B, PLCG2, LY86, PLEC, S100A8, TEDDM1, RPS27L, LIG4, FCMR, ANGPTL1, DLL1, FGD2, SEMA4B, CMTM7, CD1C, CYB561A3, WNT10A, ZNF652, POU2F2, CD24, AKAP12, BEST3, PRKCD, SIDT2, SLC15A3, BIRC3, ARPP21, SNAP91, CFAP418, RIPOR1, GPR183, NRXN3, DTX1, GABPB2, SH2D3C, SPANXB1, FOXP1, SH3TC1, PCP4, NEIL1, CD27, HLA-DPA1, CD74, DNASE1L3, ALG8, VPREB1, NUAK2, IQSEC1, ZNF273, LBH, EHD1, BACH2, LTA, ZHX2, SMIM14, GH1, RAB30, ABCB4, HLA-DRB1, PLA2G2D, CD9, VPREB3, RHBDF2, ZNF595, CHST15, BLK, SLC2A6, ZCCHC7, P2RY14, CD79B, FLT3LG, IFNW1, NIBAN3, CD22, TAGAP, PNOC, FCRL5, TCL1A, PROKR2, WWC1, GGA2, CHRM2, ITIH5, CD72, CYGB, IL4R, RUBCNL, SP110, NPY, HBM, EZR, AMPD3, RAPGEF1, PRSS16, RAG1, MS4A1, SLAMF6, HLA-DQA1, SLC6A16, TCOF1, ALOX5, CLEC7A, PSD3, CLEC2D, SPIB, IKZF3, TLE1, EID2B, TEAD2, NOXA1, CCR7, ZNF557, BLNK, GUCA1A, DNAI4, PCDHB9, DAPP1, ISG20, LILRB3, YPEL1, CD19, IRF4, TMEM156, UNC119, CMTM8, CD79A, FCN1, SYNE3, CETP, NCR3, ADD3, FCRLA, DMC1, HMHB1, GNG7, PNPLA7, ZNF266, BCL2L11, TNF, TMEM131L, KLHL14, LRFN2, LCN6, PTPRA, TRIM13, CD1D, ID3, DOP1B, ADAM19, GYG2, NEK8, FOXO1, HLA-DOB, NOBOX, MTFMT, SORBS3, FCRL1, FAM53B, DDR1, IFNA7, SP140, LEP, RALGPS2, ABLIM1, CXCR5, FCGBP, IRF8, TCL1B, FCRL2, SLC2A3, HVCN1, HIP1R, LILRA2, CREB1, CD37
Column: EMS145429-supplement-Table_S4.xlsx-a_gene_sets-population_signatures_Laurenti_et_al_2013_and_2015
Caption: Library preparation and bioinformatics analysis are described in the supplemental methods and Tables S2-**4**

Genes (232): FCMR, PI4KA, CEP95, MLKL, MN1, LUC7L3, KPNA6, PHF20L1, JCHAIN, ID4, LEP, B2M, COBLL1, REL, TFPI, STX16, ADH4, LPIN1, PPM1M, BCL3, GPR87, ALPP, GATAD2B, TCF7L2, DUSP10, CYTH4, HLX, SLC44A4, RNF115, RBPMS, SASH3, TCAF1, PDE9A, TARBP1, CCDC18, TP53I11, KCNA2, PFDN5, RYBP, GALNT6, PIM2, LGALSL, ADAM8, RBM38, NECTIN2, CEP135, P2RX7, RPLP2, NLRP8, TMEM200A, CUX1, CD74, CD44, HACD4, SPNS3, ZNF827, ZNF652, PYGL, SETBP1, ARGLU1, MAP2K3, SFXN3, SLC2A5, CFAP418, RUNX2, ADGRE2, FAM177A1, ADHFE1, CAPN7, SLC25A20, CRHBP, SATB1, CTPS2, BAALC, ARHGEF10, JAML, PALD1, ACY3, ADGRG6, DOCK10, TMSB4X, BCAS2, STK32B, KCNK17, SPTLC1, CSAD, SERF1B, RNASET2, SCN3A, NUBPL, ZMYM5, MMP21, SYK, NBPF14, HOPX, GFOD1, MTURN, LTB, TSPAN32, STK10, RAB8B, ZNF514, ARL6IP5, ORC6, SPG11, SCRN1, VSIR, TSC22D3, BRWD1, RPAP2, HYPK, SLC23A1, DUSP3, IQGAP2, SNAPC1, BMF, PLEKHA5, IFI44, CPNE8, CASP8, CACNB2, VCL, WFS1, MCM8, TSC22D1, DVL2, SLC7A6, CARD19, AMY1A, PACSIN1, ASB7, INSIG1, ITGA9, ZNF683, TRIR, TIAL1, CYTH1, AKAP17A, TP53INP1, PLA2G2D, SLU7, IRF8, LST1, ADGRE1, MEIS1, PRAM1, GOLGA6A, PTPRE, USPL1, MAP1LC3B, SPIN1, RPS27L, DIPK1A, RAD51, RAP1A, ANXA3, DDX17, SLC38A1, CNGB1, ZNF266, AIRE, ERMN, ULK1, NKG7, AFF1, TNFRSF4, RPS28, MTERF3, RPS6KA3, HMGA2, RERE, SH2D1A, IL6ST, TERF1, WHAMM, ZNF273, NLRP1, PCDHB9, FLT3, ZNF813, CCND2, H3-4, WDR26, EFNA1, SNTN, FOXN3, NR2C1, ARHGAP25, C1QTNF6, PANX2, STRIP2, ZNF445, ZNF83, ITGAL, SDK2, AKAP13, ZNF766, SCMH1, SLC7A8, MBOAT7, ATF7IP2, EFHC2, CEP85L, TNFAIP2, DUSP18, PROM1, PRR5, ABCA13, ST3GAL1, HCST, GBP2, CCDC88B, AFF3, PAQR8, PIK3IP1, VAPA, CD22, S100Z, PPP1R16B, DNAH6, OSBPL3, N4BP2, FBLN1, ITIH5, ZNF430, BIN2, LILRB3, LRRC37B, HEMGN, TRAF5, SH3TC1, C8orf33
Column: EMS145429-supplement-Table_S4.xlsx-a_gene_sets-Unnamed_51
Caption: Library preparation and bioinformatics analysis are described in the supplemental methods and Tables S2-**4**

Genes (245): ERAS, ZFPM1, PIP5K1B, AGTR1, SLC2A1, SIGMAR1, GMPR, TARS2, HMBS, ENTREP3, KIAA0825, KCNH2, PKIG, FNTB, NIBAN2, HBD, GOLT1A, ITGA2B, ESYT1, TRIM65, SLC25A4, SLC40A1, NPL, RPS7, CD36, CNKSR3, NDUFA8, PHACTR4, ADD2, HACD1, FARSA, UROD, PDZK1IP1, FREM1, NBAS, RPL34, GDPD1, PCTP, NET1, MCTP1, HK1, ACOT7, RPUSD3, ADAM15, CXADR, GFI1B, TGM2, ABCC4, GBGT1, CSF2RB, HNRNPAB, NAALAD2, BLVRB, PSTPIP2, PTGS1, RYR3, SMS, TMEM45A, SRI, VSTM1, NMNAT3, ASAP1, PTRH1, SERPINB1, GAR1, MPC2, SORD, ACY1, CAT, ZMYND8, EMP3, NAA38, NT5M, KIT, ASH2L, GAS2L1, CYTL1, RPP40, MFSD2B, STRADB, SLC39A4, FBLN2, FAM178B, CD40LG, MYH10, ERCC2, CTNNA1, CAVIN1, FHL2, NQO2, FCER1A, SPTBN2, FBXO7, CRYM, PSMG1, MYO19, FES, TPSAB1, MAN2A2, LXN, LAPTM4B, GATA1, MICAL2, CENPV, GAL, PGRMC1, TMEM9, EIF4EBP1, CST7, CMAS, PLTP, ICA1, PDZD8, ZNF385A, PCCB, EDARADD, EMID1, LAMTOR1, PABPC4, DCPS, CPB1, STXBP6, KCNK5, MATK, ACSM3, NFE2, SCRIB, TSNARE1, MTFP1, NENF, DNPH1, KLF1, TFRC, MPST, LYAR, YIF1B, EREG, APOC1, CER1, AQP10, TSPAN32, MUC1, HSPB6, PDCD2L, OIP5, TNFRSF25, RPL29, VWCE, DEPTOR, MYL4, CFH, ARHGAP6, MRPL12, ALDH1A1, STXBP5, ITPKA, UNG, DHRS11, NTRK1, EEF1B2, AIMP2, MMEL1, DHRS3, PCBD1, SNX5, SERPINB6, CCDC28B, MGLL, HPS1, GOT2, S100A6, CKB, STON2, APOC2, STAT5A, B3GALNT1, ECE2, APOE, PIEZO2, STEAP3, MAP7, FADS2, DALRD3, TIMP1, PRKAR2B, REC8, RFXANK, TPM1, BMP2K, RARRES1, DCTPP1, RPS21, PLIN2, APOBEC3C, MCM4, ANK1, SLC39A3, CLCNKB, GCSH, SLC27A2, CTNNBL1, CAD, RHAG, PARVB, HSPG2, S100Z, EPOR, PLXDC2, TFR2, SLC5A6, CNRIP1, ARHGDIG, PDE6A, HES6, GYPB, GATA2, PLOD2, TTC38, MED16, DTD1, RTN3, TXNDC5, CPA3, MACROD1, RIPK2, FAM216A, ASIC4, ZNF205, DMWD, SPTB, TMEM216, ST7, S100A4, IFRD2, SLC25A21, SPTA1, GUSB, ICAM4, SYNGR1, ACAA2, MINPP1, ZBTB16, TAL1, DHRS9, AKAP19
Column: EMS145429-supplement-Table_S4.xlsx-a_gene_sets-Unnamed_52
Caption: Library preparation and bioinformatics analysis are described in the supplemental methods and Tables S2-**4**

Genes (235): KLF5, KIT, SERF1B, EGR1, TCEAL9, FAM209A, H2BC18, GAS2, EMCN, XPR1, GIMAP2, PIK3IP1, GBP2, IFI27L2, STK17B, NAP1L3, CFH, IRAK3, CYB561, GUCY1A1, BEX5, HEMGN, TNFRSF10B, TRO, ANXA4, DST, PCBD1, ADGRG6, ANXA3, CCNY, MPDZ, NEK3, NLRP1, BEX1, ANKRD6, VSIR, LRP1, BRI3, PYGL, PHYH, JAML, IL6ST, NAAA, SOX8, SPIN1, HLA-DQA1, P2RX7, DUSP3, KBTBD8, A2M, F11R, B3GNT5, GIMAP1, BCAS2, SEZ6L2, BMERB1, FBXO30, PIAS2, PHOSPHO2, CLEC3B, MAP1LC3A, ST7, MCTP1, ANXA7, SMARCD3, ST13, ETNK1, ALDH1A1, SKAP1, ASPH, FXYD6, FOXO1, CRHBP, CCND2, NECAB1, CD44, HMGA2, SCML1, SESN1, SNRK, TARBP1, SERPING1, TMEM200A, HLA-DMA, LEPROT, MECOM, MAFF, HABP4, ARMCX1, LRRC75A, SORL1, SOCS2, IFNAR2, MSRB3, NCKAP1, EGR3, TUBA4A, KYAT3, CDH7, LAPTM4B, CYTL1, ACSS2, GLTP, FKBP9, SUCLG2, TXNDC5, CAVIN1, RBM7, TIE1, EID3, ANK3, SYTL4, KIF16B, G3BP2, ESAM, PLCB4, ZNF185, NPM2, CDC42EP5, DNAJB14, ZNF460, PLOD2, ZNF483, RIPK2, HOPX, RGS10, SLC5A10, PLPP1, MEST, CAMK1D, ZNF654, PRDM16, CAPN2, NFIA, ZP3, CD302, SLC30A3, DRC11, ZNF83, CAPN7, TNFAIP2, IFI44, CALML4, SMOX, GLMP, AMY2B, RAP1A, OPTN, ERG, HIF3A, RPS23, TMEM106B, PDE4DIP, ASGR1, RAPGEF3, NR4A2, CSRP1, IL18, LAG3, TFPI, TC2N, SLC22A15, JAK3, MEIS1, RBPMS, HOXB2, PLAGL1, CNN3, MROH7, PPM1D, SLC35E1, SKI, PDGFC, CALN1, KLF4, PRELID2, ARAP2, PROCR, AGAP3, RHBDF1, TNFRSF10D, MYCT1, H2BC21, LAMP2, SLC7A8, VAPA, CDC14B, LRRTM2, SFXN3, IQSEC3, ATXN1, ESCO1, SEL1L3, IDS, EFHC2, TNFSF10, GNAI1, GLIPR1, ATP1B1, STX16, GASK1B, SETBP1, WSB1, CFI, HOXA2, AVP, FBLN5, SLC30A5, PLEKHA5, NECTIN2, CAVIN2, PTGS2, PROM1, LTB, PEAR1, PHLDB1, LGALS8, UBE2F, CFLAR, NPR3, PREX2, ADHFE1, VIP, MMP28, RBMS1, PPP1R16B, DUSP6, BMP6, TM2D3, CPNE8, NBPF14, BTC, CSRNP1, TANK, CES4A
Column: EMS145429-supplement-Table_S4.xlsx-a_gene_sets-Unnamed_53
Caption: Library preparation and bioinformatics analysis are described in the supplemental methods and Tables S2-**4**

Paper: PMC7612845 (part 2 of 4)
